Paper: PMC10789622
Gene lists read by software from the paper's tables and supplementary files (Rummagene). Names were converted to human gene symbols, whatever the organism studied; row order is not kept.

Column: mmc1.docx-1-Atom_1
Genes (6): C3, C5, SUPT20H, C9, C6, C7

Column: mmc1.docx-2-Atom_1
Genes (5): C6, C3, C4A, C7, C5

Column: mmc1.docx-2-Atom_4
Genes (8): C2, BBS9, PLAC8, SUPT20H, C9, C12orf57, C3, C7

Column: mmc1.docx-2-Atom_5
Genes (8): SUPT20H, C3, BBS9, C9, C2, C6, C12orf57, PLAC8
